Paper: PMC11848167 (part 1 of 2)
Gene lists read by software from the paper's tables and supplementary files (Rummagene). Names were converted to human gene symbols, whatever the organism studied; row order is not kept.

Column: ALZ-21-e14476-s002.xlsx-Astrocytes-Unnamed_1
Genes (1399): SLC6A9 EPHB1 NFIA RYBP ADGRB3 CPM NFIL3 HIBCH EPHB2 LDHB EPS8 RTTN EXOC4 PRDX1 GJB6 GLUL ASPNAT HMGN3 SLC14A1 MFHAS1 TBCK PCDH17 MCC MAGI2 KANSL1 SLC45A2 DSCAM PIK3R1 BTRC MXI1 GOLGB1 TTN SMTN MYL6 MINK1 PLCG2 RHPN1 AHNAK UBE2Q2 BMPR2 FAM171B SGMS1 CLEC16A GNAO1 ATP1B3 RSAD2 PTPRE OXTR TBC1D32 NAIP WIPF1 ADCY8 SMAD9 KCTD3 CHN1 CEMIP PCM1 FBXO32 TLE5 TUBA1B PTPRD DRC11 GSN ZFP36 RGR TTC27 CD38 GABRB1 LRFN2 NFIB CRIM1 GRM8 HIPK3 GAN PROS1 PIK3C3 ENTPD1 LYN PLEKHA5 ARHGEF40 DAAM2 WIPF2 MT-CYB TMCO1 NEBL FAM120A BRINP1 TSC22D4 MSI2 CDKN1A FADS1 FAM184A ATP1A2 TMBIM6 TTYH1 EHBP1 DPP8 ETNPPL CAPN2 ACAP2 CDH4 COL9A2 APLF PRNP GRID2 FERMT2 ACP3 CAPS2 THRB BAG3 ID1 NLGN1 NPL PLXNB1 BNIP3L TIPARP N4BP2L1 AK9 MAGED1 ATP2B2 USP47 FAT3 PNPLA6 RAMP1 ALDH7A1 SIRPA ADAMTS12 HSPA2 ACADVL PKM FKBP5 TOX2 MT-ND1 SDC4 FOXP2 SPOCK3 RPS6KA2 CNTFR RANBP3L RASGEF1B MBD5 NQO1 RNPC3 MRTFB CADM1 OSBPL1A ARHGEF3 ZBTB20 TMEM232 FHOD3 REPS2 GALNT16 CRY2 JMJD1C SPOCK1 NPIPB5 IQCK KIAA0930 KCTD8 GOLGA7B ARHGAP31 SESN1 STAT3 KCNJ3 CASTOR1 HNRNPU SRP14 PCSK5 PREPL ELOVL5 GPC6 SLC7A2 HSP90AB1 FTH1 SPAG16 ANKRD33B CEP350 ITGB8 SMARCA1 ABHD2 DUSP15 CXXC4 IFI6 NEK11 P2RY14 DSE AKT3 CYSTM1 FGF2 GPM6A CHORDC1 PRKX KIF13A BRINP3 GLCCI1 ABCD4 NFAT5 SMS CAB39L MAPK4 PTPRF PRAG1 RASSF4 TRIB2 NAALADL2 KDM4C SRI PSPH IL6R KPNA1 ELP4 PFKP PPP2R5A PDE5A PHLPP1 TFDP2 FREM1 SLC27A3 MARCHF6 CXCL14 RNF182 CDH10 RANBP9 TSC22D3 GLI3 ZNF345 COTL1 ANGPT1 KCNIP1 SH3PXD2B AFDN CHPT1 CAMK2N1 HIF3A CSRP1 STK3 RSRP1 TKT NCAM2 EFNA5 NKAIN3 TAFA1 HSPE1-MOB4 SPATA6 CHL1 MT1M PTRH2 CACNA1D TRIO LDLR IFIT1 CCDC91 NEK8 ATP9A NUMA1 SGK3 GPR158 PDE4DIP NHSL2 AGFG2 KCNQ3 C1orf54 RPS6KA3 VWCE ACSS3 MARCHF3 MAML3 SOX9 CSRNP3 RB1 ZMAT1 EPCIP GJA1 ITPKB LRRC8A YBX3 LGI1 IFI44L AIG1 HSPB1 SLC15A2 STON2 SETBP1 NEMF TMT1A CCDC200 OTUD7A ADAMTS17 GRAMD2B IGSF11 KIAA0040 ANO6 GABRG3 FAIM2 PPM1E AGBL1 IFITM3 EPAS1 USP3 NRP2 ZNF630 LCORL RGMA ST3GAL1 HSD11B1 C8orf34 CPE ZIM2 ZFP36L1 GSTCD HSP90AA1 RHOQ CCNY CADM2 HERC5 PPP4R4 COL4A1 RBMS3 TLE1 B4GALNT4 KALRN RHOB LRRC4C MEGF10 NDRG2 S100A6 NRGN SCLT1 ANK2 PLEC MBOAT2 FZD9 CNKSR2 ATP11A CLASP2 PLAGL1 NWD1 CACNA1B PCDH9 PSD3 PEG10 FBLN1 TNRC6A NOD1 FTCDNL1 GNAQ HSD17B12 HIVEP2 TBC1D5 KSR1 SLC39A14 MAPRE2 TSPAN3 DNM3 CSTB RIPOR3 MAP4K5 WLS PTPRJ EIF4G3 MYH9 PIR DPYSL2 NCKAP5 ZMAT3 FAR1 RGMB CHCHD3 LPP FLOT2 HS3ST5 IGF2BP2 ZFYVE28 GNG7 APOL3 TRIL DMD FAM171A2 ATP10B DPY19L3 HNRNPA3 SLC44A3 B3GALNT2 ABCC8 ARHGEF6 RAB4A CEP290 AQP6 SYT11 UNC5C GOLIM4 OTUD7B ZSWIM6 MDFIC OPLAH ATXN10 LAMTOR5 DNER PHYHD1 JAM2 PIK3IP1 ARHGAP24 KIF26B FBXO44 CECR2 PCLO GRIA4 RMND5A SLC29A2 ZNF804B SLC26A11 ZNF385A PLPP1 ZDHHC3 C3orf70 LAPTM4A FGF1 EXPH5 MAP3K19 NF1 IL1R1 LGR4 ELMO1 ST6GAL2 PRKD3 ANKRD26 PTMA SRSF11 TUBB4B LPAR4 MKNK2 SNRNP70 DLC1 WNK2 SLC25A18 AQP1 ENOSF1 GLUD1 SDCBP MAP2K6 ZNF98 PSD2 FAM171A1 ZIC4 THY1 CTNND2 SOX5 GAP43 ADORA1 PIAS1 RGL1 GPCPD1 SMOX GPALPP1 GRK3 BTBD9 KAZN CMSS1 UGCG IGFBP5 CCL2 LPIN1 ITGA5 COL16A1 SHISA6 HTRA1 CELF2 PLCXD3 FOXP1 DEAF1 SLC18B1 SNX10 GPSM2 DLG2 ST8SIA1 NUPR1 TECR PCDH19 BMPER DLL1 RNLS SYNE1 CCK ARHGAP35 GSE1 PNMA1 MAML2 STK24 CKB ZHX2 GABBR1 LRRC3B TRIM69 CHD9 PSMD5 NCOA2 GANC EVI5 ZNF441 IRF2BP2 FGF12 BCAS3 IGFBP7 NPNT MEGF9 RPTOR TRIM5 TENM1 PLEKHH2 BBX MAT2A SORBS1 AVIL CHST11 CRYAB ARSG BAZ2B ASCL1 HIP1R MRGPRF IER5L MTR SLC4A10 PPP1R1B TUBA1A SCD KLHL32 SH3BGRL SESN3 CDH2 RNF24 GPER1 GRAMD1C DCAF5 COLEC12 ARRDC3 PADI2 REV1 SGCZ GPM6B TMOD1 FLRT2 SPCS1 PID1 LRRN2 CUL1 BACH1 ZCCHC14 DDX17 RHBDD1 TPCN1 RND3 ALK GADD45A NUDT4 CEBPD OPCML KIAA0825 CDIP1 LCAT TNC CFAP221 FARP1 COLGALT2 CFAP96 PICALM MGAT5 WARS1 PCNX2 KLHL13 MXD4 TMEM132A P4HA1 IL1RAPL1 FBXL7 AKAP10 LGALS3 C12orf42 LRRTM4 TTC28 PTPRG MED13L LCNL1 MERTK SERPINI2 NRG1 L3MBTL4 TXNIP C1orf198 ZNF704 LMNTD1 RERE FAT1 BANP TAB2 TMEM184B NPAS2 SYCP2L NTNG1 AMD1 PHC2 TMEM132C ETV4 UBE3D BSG KIAA1217 ZNF292 TRDN MT-ND3 SREBF1 CA2 NDUFC1 MAP3K5 SLC9A9 SEL1L3 MGLL FUT9 ZNF654 ERBB4 GPR37L1 GADD45G GPATCH8 TANK VSNL1 ZNF518A RNF220 HMGN2 RHBDL3 PRKAR2A MSRA ITM2C PARD3 HSPA1B PLEKHB1 ME1 MAP1LC3B2 CHODL ECE1 KANK2 GHR SNX24 SNAP25 C6orf62 AKIRIN2 SSPN DPP6 TNRC6B CYB5A HS6ST3 HEPACAM MKLN1 PAPLN JAGN1 C1R PRRX1 TMTC1 SQSTM1 RETREG1 HSPD1 XKR6 KCNE4 USP24 LGI4 CRADD MAPT PLAAT4 ASTN1 SLC20A2 KCNG1 SLC9C2 ADRM1 WFS1 SLC38A1 APBA2 ELOVL6 ZKSCAN1 ODC1 MVB12B UBB GFPT2 ZNF644 TERF2IP ILDR2 WNT7A MAP2K5 HGF RGCC CNTNAP3 MAPK1IP1L CAP2 HNRNPC ITPRID2 BICC1 AAGAB CCT5 HOPX CHI3L1 UBAC2 PSME4 NEK6 POU6F2 FNDC3A SLC8A1 ZNF407 PPM1B GFRA1 LRRC7 COL21A1 PPP2R2C HK2 SLC38A2 MGMT HES5 EZR RPL23 CADPS INO80D SCN3A SPON1 SKIC8 SPTBN1 KANTR UNC13C SLC43A2 PTBP2 LRP1 STK33 PGCKA1 TDRD10 STK32A NR4A1 NMT1 LINGO1 EPB41L2 PURG PDE4D AFF1 PTPN12 GEM GFAP PCDH7 ERC2 WASF3 PI16 POLE2 MT1F GAB2 CNTNAP2 ANGPTL4 SLC24A4 DEPP1 CYP21A2 ANK3 ZXDC AQP4 RORA SOX2 PIM1 SHPRH SLCO1C1 WWOX FSTL5 CADPS2 PBX1 DGKZ PHIP DDIT4 COL23A1 SYNM PTCH1 CTNNA3 GALNT10 ZIC1 CTNNA2 LIMS1 ZNF432 PNPLA8 ASIC2 THSD4 ZDHHC21 CLU HDAC10 CEPT1 DCLK2 CACNA1E ALDH1L1 FAM168A ADD1 DICER1 MYO16 CACHD1 MT-CO2 GAB1 MT1G ALDH1A1 SPAG9 LRP1B RPS15 KIAA0586 C1QL2 PHKA1 VGLL4 CRYL1 BCAN APOL4 SLC35G2 NCOA7 ELMOD1 RBM6 IGF1R MSH4 CHDH CPED1 VCL TSPAN14 BICRAL RABGGTA CLIP1 PIK3C2A PRKCA ATP13A4 SLTM PLEKHA6 UBE2B MYO6 PHF21B CCDC171 GLDC AJAP1 NQO2 COQ8B ENTREP1 FAM181B ELN PPP2R5C ARMH1 KCNN3 ENO1 KREMEN1 TPST1 DNAH5 NACC2 FTL KCNIP4 PTPRM SYT1 PEX5L CMIP PPP2R2B PAX3 FRMPD2 NFE2L2 CD47 PRELID2 JUND CRB2 EFEMP1 MT-CO3 CDC42EP4 ZSCAN31 H2AC6 FAM222B CFAP100 PITPNC1 DYNLRB1 MAOB MPPED2 NUP98 CCDC14 CAST ID4 TPI1 RIPOR2 VEGFC CRISPLD1 DDX60L PRRC2C MT-CO1 ARB2A NHSL1 NRG3 PDGFRB AFF3 MACROD2 IKZF2 KIDINS220 SLC25A12 ITGA3 CPEB4 CNTN4 HSPH1 TRAF3 RGN PDE3A ZC3H6 NIBAN1 DSCC1 USP54 SAT1 RGS6 ZCCHC24 ZDHHC14 KIF1B PLCG1 CYCS KCNMA1 DYNLL1 ENSA ATF7IP ACTG1 PDZD2 GPI GPR39 CDC42BPA MAST4 SIRAL2 ATP8A1 PSMD1 TRIP10 HECW1 GPR137C SLC39A12 RUFY3 TOGARAM2 TCF4 LRIG1 KCNT2 RASA3 PALLD CBARP LINGO2 SMIM29 SASH1 DGKG TPP1 CPNE6 RPL24 DCLK1 PATL2 EEF2K TMTC2 WSB1 INPP4B ATP1B2 NID1 PRPF40A TMEM150C ABHD3 GALNT13 ARHGAP29 BMPR1B EXT1 ROBO2 LEPR HSF1 PLEKHG1 IL33 PHF3 SON CACNA2D3 SRP9 TLE2 RABGAP1L PLCE1 UBC MOXD1 KCNJ9 DARS1 ADAMTSL3 OGA PLA2G4C ATP5F1E CFAP43 PARVA FAM228B KCNA2 HERC4 SLC25A29 EGFR TMEM165 SLC25A37 DOCK3 MYO10 ROBO1 TAFA5 PJA2 HES1 MT1E EFCAB7 PPARD SPACA6 GABARAPL2 TARS1 C2orf72 ARHGEF11 KIFC3 ADAMTSL4 LAMA2 DCHS2 DAB2IP UBE2H FLNA ADGRV1 CCDC125 ANKRD44 A2ML1 CNTNAP3B SLC26A3 INSYN2B LRP8 CYB5B ASAP1 YPEL3 WASHC4 ARHGEF4 CRB1 SLCO3A1 NAMPT ARHGEF28 DNAH7 SCN2A CPAMD8 CORO2B RFX3 FRMPD4 ZC3H12C S1PR3 NBPF19 SAMD4B PIM3 EMP3 NFKBIZ RBPJ SNCAIP PPM1L SAMHD1 GRIK4 UGP2 WHRN AP3B2 SMG6 ZNF44 MEST SYNPO2 IQGAP2 LDLRAD4 PDZRN4 CD44 SIPA1L2 SIK2 CDK9 MFGE8 GNA14 SLC2A4 RNF150 SPATA6L KCTD16 GAREM2 SH3RF3 ZNF682 BHLHE41 ARHGEF12 PHACTR1 ID2 DUSP1 ACO1 STAT1 CLIP3 COL4A5 DPP10 METTL2B NPAS3 SAMD4A YWHAG SORBS3 BCL2L1 ARPP21 DNAH9 PACS1 PRTG DAB1 RTN4 CYBRD1 XPR1 EMID1 SEPTIN11 DKK3 TFCP2L1 GPC5 PRKAR2B BAMBI ACTN1 KLF3 BBS9 ID3 ATP2C1 CLK1 RACGAP1 CYFIP2 CDH23 AGBL4 CCNH SDSL OXR1 IL17RB CHCHD6 TEX9 SEC31A KLF4 PGK1 PIK3CA NEDD4L NBDY BRD10 ST6GALNAC3 PRKN ZNF706 GPX3 TNIK PLSCR1 NRXN3 MGST1 PER1 INSIG1 DNAH6 SACS SLC4A4 FRRS1L TRPC4 MT2A LYST CHSY3 FOXO3 GOLM2 GMDS CDC14B NOTCH2 RNF217 ATXN7L1 DHX36 FNDC3B KCNQ5 SPARC AATF SDS OPHN1 PRDM16 DSCAML1 SIPA1L1 ITGA6 FAM135B PCSK6 GATM HEPN1 WFDC1 XPO1 MSX2 CNKSR3 HMOX1 MALRD1 DDX5 SUGP2 CDC14A ERBIN DNAJB1 TJP1 KCNJ10 COL27A1 ZNF442 NRP1 PREX2 ATXN1 CACYBP HDAC7 METRN MYRIP USP48 PTPRN2 PLK5 NR4A3 SMAD3 NOCT ATP2A2 TSHZ2 STIP1 PARP8 MPC1 LARP4 SERP1 ST3GAL6 SMARCA2 PDZRN3 DST ELL2 AP3B1 UPP2 BBS2 ABCB9 ASTN2 PLCB1 TPD52L1 SLC6A1 RALGDS CACNA1C SGCD SH3BGR NXN CX3CL1 CBFB HIF1A SCD5 PBX3 EPB41L1 POU3F2 SULF1 TMEM164 MICALL2 POU3F4 C1orf122 MDGA2 SLC39A11 ASAP2 DDR2 PIEZO1 P2RX7 CREBL2 UMAD1 SERPINH1 SLC25A33 LYVE1 RAB27B PKNOX2 POU2F1 CDHR3 WDR1 NRIP1 CPNE8 SRGAP3 STUM BLTP1 SEMA6B NDRG1 RHOBTB3 FN1 HPSE2 PDE8A GOLGA8A ZNF532 CAB39 NALF1 SRRM2 BCO1 ENHO BTBD7 FZD8 SELENOF CLASP1 CAPN5 PRRC2B PDLIM5 ERI3 JUNB CSGALNACT1 MACF1 FAF1 CEP170 C6orf118 FBXO2 SLC16A6 FER KMT2E PTMS HSPA1A ADAM23 GLRX PTPN13 ZSCAN18 RIMS1 CHSY1 AKAP12 XAF1 PON2 RBBP6 TUBB2A ATP6V1A LRRFIP1 HDGFL3 STXBP5 FBXL17 NPEPPS ADAMTS19 CAMK2G RBM3 TMEM65 BAIAP2 DIS3L2 APLN PAMR1 MTMR11 ENOX1 CA12 SLC6A11 NAV3 NCAN TEAD2 IL1RAP IFT27 DPYD SEMA3D S100B AHCYL1 NEO1 HSPB8 TRPM7 AMPD2 MTSS2 ZC2HC1A CFAP54 KLHDC8A ANGPT2 WWTR1 SLC13A5 ADGRA3 KCNJ16 IQCJ-SCHIP1 GRIA1 ARGLU1 PARD3B CLIC4 SHC3 ADGRG1 PPP5C PRDX5 VDAC2 PCCA PPARGC1A AMZ1 VEZT ADAMTSL1 PPP3CA HAVCR2 RIGI TPTEP2-CSNK1E ULK2 LHFPL6 PLPP5 ZNF248 KLF12 LRRN3 NTM CREB5 GPR75-ASB3 SLC7A11 PNP NASP FGFR3 CLIP2 RBPMS LSAMP LGMN ZNF106 SLC1A3 ANTXR1 SYT9 CRLF3 SLC16A7 CACNA1A SLC17A5 MAN2A1 SUSD6 STRBP RAP1GDS1 TOB1 ANO10 SERPING1 SNTB1 UNC80 RALGAPA1 HILPDA LSMEM1 OSMR TMEM132B ASNS DLGAP1 NOVA1 SLC44A1 RBFOX2 MT-ND2 PCTP MMP28 GALNT7 FMN2 AKAP13 ADGRL3 SH3BGRL3 CCSER1 HES6 ADAMTS9 MFAP3L

Column: ALZ-21-e14476-s002.xlsx-Immune_cells-Unnamed_1
Genes (96): VMO1 PTPRK CLHC1 ZNF608 AMZ1 S100A9 MECOM MAP7 RPS13 RAB3C POMZP3 SLC35G1 VWCE DGKB RPS6 RIMS1 ISG20 FAU SHF SPON1 KDM6B ZBTB7A ZNF385D ATP2B4 TOB2 FTL PTPRG ASTN1 ZNF385B MZT2A TXLNA SH3PXD2B GALNT13 TBC1D2 MAP2K3 KIF5C LEPR AK5 NLGN1 SVIL MYO6 CNTN4 CHI3L1 DBI NECTIN2 ADAMTS17 TCP11L2 PFKFB4 ESRRG PCNX3 PPP1R16B TIPE3 RPL32 BACH2 TENM3 PSTPIP1 OAS3 NALF1 CMPK2 RPS23 BCORL1 ALOX15B SCIMP BCL9L HELZ2 SLC25A37 RPL30 RPS18 PCDH7 ANKS6 SERPINE1 RPS25 MDGA2 HS3ST2 NEGR1 ASIC2 MGAT4C FBN2 YPEL1 CYP19A1 CCL3 LPL UQCRB RPLP1 USP18 FLNA CD163L1 TNFRSF11B GRIK2 VSNL1 CCDC69 CSMD3 MEIS1 DPYS CD302 KCNE1

Column: ALZ-21-e14476-s002.xlsx-Oligodendrocytes-Unnamed_1
Genes (2057): GPRC5B FITM2 METTL9 TARS3 MAGI2 TAPBPL ELP3 SMARCAL1 SETD7 DIP2C ARL17B IFT81 ZFYVE16 CDC27 SUN2 NFRKB PRKX ATP1B1 CYP27A1 SPIDR ADCY5 ZDHHC20 WAPL ZNF592 TAFA4 MOB2 RALGPS1 SORT1 PHF14 INTS10 SAMD4B NRG2 CALN1 QKI RNF213 ACER3 CAST ARSB NPAS3 ARHGAP33 ZNF202 WASHC2C RPAP1 CNTNAP4 RNMT CHRM5 ADARB2 RNF6 MAN2A1 NSF NUP98 PPM1E CMAS RASGRF2 SLC38A9 ZNF75A ANKUB1 ABCA8 PLD5 IRS2 DNAJA4 SH3TC2 NEK1 TMTC1 APP BTBD7 CALD1 ZDHHC16 AK5 EVI5 AUTS2 GSN CPOX PKIG GNA14 STX12 TUBE1 NPFFR1 HTRA1 RNF144A MEGF8 DROSHA UTP18 CCDC152 SNAPC4 CCDC138 IRF2 BACH1 NKAIN1 RBPJ DLST GPATCH8 GARNL3 TUBGCP6 SIK3 RPN2 NRBP1 ARHGEF10L ERBB4 FAM107B GRIK2 SQLE GALNT1 ARL15 ATP1B3 HS6ST3 MOB3B PHF20L1 JOSD1 CNTNAP5 TRIM47 RNF180 DMAC2L ST18 ENAH GAN DUSP10 PLS3 SCD5 GRB10 AGBL4 PPP1R36 INSIG2 MAIP1 PDIA2 ZNF708 EPC2 DNAH6 PINX1 CLDN15 KANTR CD22 ASPA RALA CTNNA1 OTUD7A CDC37 ZFP90 AIG1 LDLR UBR3 LIMCH1 ZCCHC24 CCDC88B STAU2 MDM2 NAP1L4 FOXP1 TMEM98 PACC1 RAB10 HPCAL1 EEF2 ME1 CCDC22 SETD5 FIGN RBBP8 C16orf86 RYR2 PRDM6 KMT2E PPP4R2 LIMD1 ATP8A2 SPATA22 SNX29 CAMKMT DNAH17 GRIA4 SSX2IP ZNF264 LINGO2 ADAM23 RAB3D UXS1 CPSF3 OGFRL1 CPEB2 ZBTB7C EHBP1 NRXN3 TNKS ANGPT1 SELENOP PRAG1 ACYP2 IQSEC1 JUNB PCDHB15 ANKRD12 URI1 SACM1L HSD17B4 PFKFB3 OSBP2 DERL1 CMTM4 CLIP4 CIAO2A DSCAM TOX ZCCHC7 LRP6 ZNF383 CLASP2 B3GAT1 ANKRD46 TAP1 LRRC41 LPP RASGRF1 ZNF45 ZNF611 CCDC93 MON1A GTF3C4 KLF6 EPM2A WNK1 FOS SLC39A11 FGF12 NCKAP5 BTBD1 ACACA MVD CHD7 KIDINS220 DLC1 PALM2AKAP2 NUP160 FNBP1 SESN1 RETREG3 EIF3J BCL2L1 EYS MMP16 NALCN PSME4 ESRRG RCAN2 MTMR2 SUPT6H SPOCK3 PCID2 HSPA5 PGS1 DUSP8 ZFPM2 STAG3 DHX35 UBE2E3 SNRPB2 MRPS25 ZMAT4 RALGAPA1 CXXC5 GASK1B CPEB1 UCKL1 RRP7A GLE1 FKBP3 FGF14 SPART KIZ MINK1 ERCC6L2 NOX4 SNX25 ARAP2 C10orf90 HSPE1-MOB4 CCDC92 RNF152 BCAR1 EEPD1 SAT1 PJVK DCBLD2 MICAL3 LRRIQ3 ZNF766 ACP6 ANKRD17 KCNH8 KTN1 STXBP4 KCNH1 TMEFF2 PACS2 MSI2 SH3BP5 ATG4D GFAP MAST4 CLOCK ABHD2 RFTN2 MET RHOBTB3 TNS2 POLR3G NAALADL2 FARS2 LRRC7 HACE1 MEF2C WIPF1 FABP5 AP1M1 SPESP1 NDRG2 NARS2 KNOP1 TNRC6B MT-ND4 PNISR CKB ILF3 TET2 H2AC6 ATM SERPINI1 CYTH1 SLC35F3 SGIP1 SHC4 PDK4 RALYL ACADSB ARHGAP5 TTC27 GPR155 ANKRD36C ITGA1 CCDC183 WAC GALNTL6 ZFP36L2 SSH2 QRICH2 NUCKS1 IKZF2 EPB41L4B ADAMTS14 SLC7A11 AMPD3 AGAP4 SMARCA2 DPYD RFC4 TOMM40 PLAUR ARHGEF3 RBBP9 MXI1 ANLN NFASC CNOT6L TMEM178B MAP4K4 CPPED1 SYNGR1 PACRG TIMM9 DNM3 ARL4A FBXL17 PCNX1 MAX BIRC3 C6orf89 SNCA ESD SOX10 FGD4 EFNA5 KHDRBS3 ZNF135 PLCB1 DLGAP1 SAMD8 RPS2 MGAT4C ARMC7 RGL1 RPL6 ATF7IP QDPR NBPF1 ZSWIM9 SEPTIN8 SEC24C LDB2 APMAP HSPA12A IRAK2 FAU SPAG9 DENND5B MINDY2 WASL HELLS GPIHBP1 GRIA3 PIK3C2B HSP90B1 VEGFA EPB41L3 TAFA1 FRMPD4 DLG1 FIRRM PDE6D DEPDC1B ITM2B TRAPPC9 RPL30 ZNF180 USP36 APLF DOCK5 STX2 MED13L CNKSR2 TNS3 ADAMTS19 CA3 UCHL5 LDLRAD3 TMEM144 GNAI3 TMEM63A ARHGAP17 NTM MAP4K3 FZD5 PSAT1 BANP AHRR KIRREL3 TMEM177 SCD RABGAP1L NPTX1 LIPA LENG1 RP9 FBXL7 GNPDA1 ACSL4 ACTR6 RPS6KC1 ATOX1 BNIP3 MB21D2 METTL21A SOX8 HMBS SLC4A8 HERC2 TMEM254 FDFT1 TAGLN MAP6 PTBP2 SELENON TNPO1 DCC CADM1 CSMD2 PDGFC SOCS3 RAPGEF5 TAFA5 AZIN1 MGMT CDK20 AGAP5 ST8SIA5 CTNNA2 SIAH1 USP46 SH3RF3 SRGAP3 BRPF1 DIP2B RAP1GDS1 TECR MCPH1 CNP INSIG1 STMN1 GPM6B NTMT1 TTLL5 CDIN1 CLIC4 ATP5F1C SNTG1 CREBBP FANCC ATP11C RAB27B USP6NL LTBP1 UBC GBA2 BMAL1 DISC1 FMNL2 NAV1 ABCC4 LHFPL6 CCDC85A GPSM2 CRTC3 TNIK NFIB MAP4K5 CELF1 CDCA4 TBC1D15 WDFY3 ZNF540 AMOTL1 ARID4A EGFR GDPD5 HNRNPA2B1 ALAS1 GPBP1 FAM47E CCDC122 FGFR1 SARM1 SLC25A29 SASH1 SOWAHA ATP11A ERI1 SH3D19 DYNC1I2 PLAAT3 RUNX2 PSAP FAR1 TRPM6 DOCK10 SLC38A3 PDE1A PCP4 RCOR1 SF3B3 CCNH MT-ND1 PHF21A CDKN1A ANGPT2 MITF METAP1 ANKS1B SEC14L5 B2M NLGN1 TENM3 DTNA MRPS6 VGLL4 FGGY ERMN PLCXD1 RFC3 FEZ1 ZNF239 NRIP2 SLC38A1 STRN3 TIAM1 CARS1 SAMD12 PPA1 PRICKLE1 ARHGAP23 GOLGA5 ARHGAP12 RHOBTB1 CALM3 PAG1 ADA ETNK1 PKP4 DMRT2 KLHL5 CADPS NHSL2 PSEN1 CCN5 LRIG1 ENOSF1 MT-CO3 MLLT3 TIMM23 NFIC DPP10 DYNC1LI2 RFX1 COPA ZMYM4 FGFR2 LRP4 SPG21 WDFY2 CHD1 PHKB KIAA2013 KIAA0825 OTUD7B ZNF718 SDCCAG8 AMDHD2 BICDL1 TACR3 RTTN SYT1 NKTR ZNF706 ANKH HHIP MCTP1 KIAA1328 RPL34 VWA5A CLMN MARCHF1 FDPS MAP7 DUSP1 TMEM132D AUH CNTN5 TPP1 RTN4 MBOAT1 ENOX2 ADAMTS18 SPRY2 IBTK GNAQ NCOA1 ATRX NBPF15 MICALL1 PHYHIPL HSPA1L SLC26A3 SLC13A3 PAIP2B TMSB10 ST6GALNAC3 SPTBN1 RNF220 VPS16 SPATS2L PADI2 TPPP PFKM BIN1 MATN2 ASTN2 HSPA8 MMAB PPFIA2 LIFR CTTNBP2 MTRR COL28A1 MARCHF6 FRY ZER1 DLG5 PDE9A ZSWIM6 CYLD TSPAN5 LURAP1L RBBP6 PREX2 TTI2 AGBL1 C20orf96 NDRG1 KLHL23 FMO5 HSPA1B UBL3 EPB41L4A NEK7 GLIS1 ARHGAP31 TBC1D12 CHIC1 TAFA2 NCKAP5L PIM3 COBL PCDH17 SLC12A9 DIPK2B ZNF585B DHRS7 ATP6V0D2 PPP1R9A NCAM1 PPP1R13B ARHGAP24 GAS7 SGMS1 FA2H FAM20C GLDN TCEANC2 GLUL DLG2 MAPKAPK3 UCP3 XPO6 CES4A NKX6-2 PIP4K2B ATPAF2 RIN2 ZC3H14 KLHL4 ANKRD44 RNF13 DAAM2 CTNNB1 PTPRU L3MBTL4 DNAJB1 DRC8 GK5 GALNS ZBED5 RFX7 RRP8 RALGDS PRKCA FOXO1 MYO1D EGLN3 LRRC4C SDHB FLNB USP53 FUT9 LHFPL3 PIGX LMNB1 HS3ST5 ZSCAN32 RALY CLMB VPS8 NAP1L5 CYP7B1 UGT8 SNTB2 PDHA1 SEMA7A STMP1 TRAF3 PPM1B ACSBG1 MRPL13 COQ6 NGFR SP2 SUGP2 CDKAL1 NEBL ACTN2 DCAF12 ZFP69 SLC49A4 GRIN2A FH ABHD15 CPXM2 ZNF704 SHROOM4 ANKRD18A CLIP2 OLFM3 PLXDC2 POLR3E KDM8 COLEC12 C22orf23 RYBP TSPAN19 FRYL SCGB2B2 JAKMIP3 ZNF638 UBE4B INTS12 ZDHHC21 AP1S2 KDM6A COG6 XPO5 CUX1 ICE1 ADGRB3 MT3 WRAP73 THRAP3 DIPK1C MTERF3 CDC14B TAPBP GRIA2 IL17RB CEP295 EPHX1 TBC1D4 PDPR ZDHHC14 PPP4R3B CISD3 VRK1 KCNQ3 RFX3 DTHD1 LRP1B ABAT USP3 TMEM132C CFL1 PDE6B SLC26A7 TUBA1B CD99L2 SPOCK1 SEL1L ESYT2 RBFOX1 SATB2 AARS2 CCP110 GOLGA8N RIMS1 SRPK2 RIGI TBCD TMOD2 PCSK6 RLF ZBTB20 PIK3R1 ZNF608 EYA3 ALCAM OSBP SEPTIN7 ZSWIM3 SLIT2 LRRC39 FAM241A TMX3 FMN1 TLK1 C17orf67 SHPRH XXYLT1 NFKB1 DDR1 MYO5A DCLK1 BCAS1 STAG1 FAM174B IQCJ-SCHIP1 ITPKB CTNNA3 CNOT2 INTS6L AMMECR1L EVL OSBPL9 ETV6 CD63 VPS51 WBP2NL KRABD5 R3HDM2 LCORL ASCC1 ANP32A SCARB1 SFRP1 PGK1 ASTN1 SNX4 YWHAG GULP1 ZNF676 PLEKHB1 MAP2K4 KIF6 STPG2 CDYL INPP5K LRFN5 AGAP1 TNFSF4 ANXA4 DENND6B TMCO6 TNFAIP8 FBXO4 NUP210L ADGRE2 DPYSL2 SAR1A OSBPL1A KLHDC4 CBFA2T2 CNNM2 ASCC3 ARHGAP15 HSP90AA1 ABCA2 LHFPL2 PBX3 ZNF804B DGKH AMBRA1 ZNF92 GDNF OMG SRCIN1 TYSND1 DNAJB2 ASH1L ZFP1 NME6 MTCL1 FASN PHGDH JUND ANO10 TMEM209 PEAK1 SYNDIG1 IFIT2 NUDT7 GAL3ST1 LYPD1 PPA2 ATOSA TMEM161B COL27A1 PCDH7 SHISA9 MGAT5 SIRT7 FUBP1 ZNF83 HECW2 TGFBRAP1 NIM1K ZNF652 MOG APBB2 ZNF208 PPFIBP1 UBE3A PPP2R5A DMD PARD3B CXCL14 CRB1 GTF2H2 GLCCI1 PIK3CA XRCC3 GLG1 SPP1 TRPC5 INPP4B CNTLN GALNT13 CFAP418 CTNNBIP1 ZNF280D CREB3L2 CDKN1C ANKRD11 HAPSTR1 RPS6KA2 IFIT3 ANKRD31 SEPTIN6 LRRFIP2 ZC3H13 RAB40B ZNF225 CGRRF1 LRRN1 CHCHD3 PTPRN2 TTC7A USP42 ABCA6 PRRC2B XKR4 NEDD4L POT1 ELMO1 ZNF684 DNAJB6 PTMA OPALIN TPM1 CPS1 IFIT1 THAP6 ZMYND8 CFAP96 PHLDB1 ZRANB3 ADGRL3 SEPTIN4 GPHN ADSS2 PREX1 SLC5A6 CBX7 RIC3 USP34 ACBD4 FRS2 MKLN1 PGGT1B ELOVL7 ELOVL4 MARCHF3 EPS8 ZNF407 SCAPER PPP1R13L MOBP HLTF ALDH3A2 RETREG1 SEC24A MBOAT2 SKIC3 CSTPP1 ATE1 DUSP28 FSD1L SP110 CTIF UTP23 SLCO3A1 COL18A1 KIAA1755 SHTN1 ARL17A ZNF594 PHLPP1 DPYSL5 LRRC1 NEK10 UBE3D CARD8 LIPE ADCY3 CCDC18 KANSL1 STX8 NR3C1 HSP90AB1 PKD1 ACTG1 MAPRE3 C19orf47 AFF1 BFAR TSC22D3 EPN2 EFCAB11 LATS2 PDCD4 MT-ATP6 CLEC2A LRRD1 ACTN4 NUP50 NUPR1 CEP128 IL6ST PXDNL NELFE LSS RBM26 AFDN OTUD4 ZNF276 INVS APBA2 DLD HTR4 G2E3 PGRMC1 FKBP5 STAG2 MAPT USP24 PABIR2 EHMT2 EBF4 RMI1 RNF38 LARP1B RALGAPA2 MFSD6 RHBDL3 SNF8 TPRG1 HMGCLL1 UGGT2 DYNC2H1 MAPRE2 TCF4 SNX1 SEMA5A PTPRA CCDC88A EDIL3 GPT2 CATSPERT FTCDNL1 PLPP4 H3-3B PTPRK CABCOCO1 CEP250 ARHGEF7 RDX CCSER1 SORL1 HECTD4 APOD ERMP1 ABHD12 ZCCHC14 DIS3L2 MYRIP PLEKHA1 MTX2 RAB3GAP2 NRCAM TXNRD2 PGM1 TLE4 CCNI PDE4D TAOK3 TSGA10 CAMTA1 ARHGEF37 SLC19A1 TRDMT1 MYO9A KCNMA1 POFUT2 CERS4 BBS2 PHACTR3 DARS1 TSC22D2 ANGEL2 TLE2 RPA2 LRRC4B TANC1 TJP1 TRIQK POR DENND4C SEMA3B UBE3C EWSR1 ZC3H7A IBA57 SLC23A2 PDE4B TSPAN15 ZNF292 CWC25 IWS1 DPP9 CDH2 RSRC1 BCL6 CPNE2 GTPBP2 NEK4 GPM6A TP53BP1 PTPRM CARNS1 SLC25A18 CARNMT1 YPEL2 PTPN21 PLA2G4C SREBF2 TCF7L2 HCN1 ERBIN EFCAB5 TAF3 GNB5 PLD1 TDRD3 SH3PXD2B XKR6 KCNMB4 CCNY DHX34 FN3K SIPA1L2 HSPA1A HSD11B1 NRG3 HADH AGTPBP1 SMURF1 CDH20 DPAGT1 KCTD21 GAP43 AOAH AKAP6 TFCP2 UPF2 GRM8 WSB1 PACS1 MEF2A FUT8 AMD1 LANCL1 TMEM278 CNTNAP2 ARHGAP1 CADM2 RNF10 DNM2 KCNIP4 PDK2 NFATC1 WWOX MOAP1 KIF5C BRINP3 GABRB3 AFG2A NEDD9 SH3KBP1 NAV3 BBS4 TRIM2 ZNF335 EML3 ARHGEF11 WDR89 HAT1 PRKCE PDE1C PRKRA RANGRF GMEB1 RNF166 NUP133 UNC5C EXOC6B ZBTB37 TBC1D2 FCHSD2 SEMA4B ERAP1 CSRP1 CBR4 KALRN GTF3C5 CAV1 IGF1R BUD13 PRKAR2A ANK3 ATXN10 CPQ FTCD MYRF FAM20B AZGP1 CSNK2A2 COQ9 HMGB1 MTOR MBNL2 MPPED1 ST6GALNAC5 SLC16A2 USP31 ZC3H6 SMOC1 RIPK2 QTMAN RNF130 C12orf76 CNNM4 CDC42EP2 ATG7 TNRC6A NKAP EEIG1 HIPK2 PEA15 CETN3 S100A6 GNAI1 PRKACB IRAK4 EML2 GUCY1A2 PMFBP1 DUSP16 KIF26B MRS2 HP1BP3 SLAIN1 GAB2 PICALM ATG16L2 CCDC90B STMN4 FBXO38 RAB30 CNTROB PAN3 VPS13C CIT PPP1R21 AGTRAP LPCAT2 NFKBIA PCDH9 PTPRZ1 CABLES2 ZSCAN31 NT5DC1 PTK2 PRKCZ DYSF TCF12 VWA8 DPP6 PTRH2 SRRM2 TMEM120B DDIT4 THAP4 HNRNPF GRIK4 NALF1 ZBTB16 UBE2B LSAMP SND1 MIPEP ADIPOR2 MTM1 ERO1B IDE ACSS2 MAML3 MIX23 ADAMTS17 RPLP1 ATP2C1 PDS5A KLHL24 PELI1 CCDC134 GMPS SLC25A16 SENP2 LRRC63 ANO4 ZFAND3 ZCCHC2 BABAM2 FBXO25 PPM1H ANAPC10 KLHL36 ZNF221 PIR B4GALT5 TSC22D1 USP25 TNFAIP6 SYCP2L SCARB2 KCTD8 ANGPTL2 MYOT MTMR1 ZNF555 FADS1 STK24 PEX5L PHRF1 CTBS KMT2A PDE10A EPHA10 GRM5 GDAP2 SLC66A3 GRID2 ISG20 THY1 CDH11 CBFB IGBP1 SPRED2 FNDC3B SHANK2 PLOD2 UNC5B OPN3 TMLHE GNPAT ST7 TSC1 OXSR1 TRA2A NF1 TSHR DYRK1A IQCK MAP1B PLXND1 INTS8 BCL9L POU2F1 SYNJ2 SLC12A2 ADAM10 CALCOCO2 CYP2E1 REV3L VRK2 ZNF805 ITM2A DCP2 NUP35 HBS1L SH2B1 PLEKHH1 DOCK3 MSMO1 ZNF454 LGR5 SIK2 SPIN1 LAMA2 YPEL5 SLC60A2 DLGAP2 CDK10 MEIS2 BCL10 PARP9 PDE8A AMZ1 MID1IP1 CPT1C MAG LPIN2 BTG2 MIDN CLEC2D TRPC4AP MTPN TRMT13 NPAS2 ABCC5 GRIK3 XRN2 CHSY1 KSR1 CDK6 NSMCE2 THEM4 SLC9A9 GPR158 SON PBX1 ZMYM2 SLC22A23 TRPM7 PEG10 ZNF148 GOLGA4 GANC IL1RAPL1 PLP1 ZNF589 FYN LIG1 ZNF521 CYBRD1 PPP2R1A PHACTR4 PTPN13 CAMK2D PCED1A SDK1 STKLD1 STK3 SLC8A3 EIF4G3 ITGA2 CNTN1 TMEM135 EPHB2 TUBB4A ZNF230 CEP170 ORC5 SAMHD1 GAS2 RHOU EPB41L2 SPECC1 HIVEP3 CHSY3 WHAMM NAMPT ELF2 PLEKHH2 PHC2 HDAC9 CPM MTMR6 MICAL1 AKIP1 COL4A5 ATF1 ZDHHC3 TBC1D22B SPAG16 RASSF8 GREB1L KIFAP3 CXCR4 ZNF836 SLC27A4 IARS1 SIN3B DOCK9 INTS15 FBXL2 RAI14 FAF1 FAIM2 SLC2A13 GDAP1 BNIP1 PSD3 TBC1D22A CSMD3 KAT2B TBL1XR1 NEGR1 NVL LYSMD1 PDHX NAV2 CERCAM LRMDA ANK2 ADAMTSL3 CDC42BPA RAPGEF2 CARM1 NTRK2 UBE2J1 ARNT2 STRBP CEP85L ATRNL1 RPS6KA5 BBX LRP2 PDE4DIP MACROH2A2 RNASEH2B PICK1 HDAC6 TAF4 HIP1R PAPOLG NBEA HNRNPDL SGCD PRKN HIVEP2 RUSC2 KLHL21 LSM14A PDLIM5 TMEM18 RPS19 GAB1 TOR1A CREB5 BICC1 ZNF565 MBD5 NUBP1 RNF103-CHMP3 VPS35L IMMP1L VIRMA WWP1 PTPN4 GCFC2 NKAIN2 ZHX2 ST3GAL6 TNRC6C FFAR1 HIF3A CCDC181 ATP2B3 IRS1 CALR ZBTB7B GSTCD FAM13A LTBR CDC14A FAXDC2 KCNAB1 DDO TESK2 JAM3 GNG2 CORIN SLC6A9 KIF2A SBF2 ZNF609 CYP39A1 CD47 ARL16 NCS1 MPHOSPH8 FBXO2 TBL1X AGMO IQGAP1 PIGK MARCHF10 MXD1 EFHC1 WASHC1 AFAP1 LRRTM4 ATAD1 GPI SLC44A1 GAREM1 MTHFR ACIN1 POGZ TCOF1 SVIP DHX37 INF2 CRADD KAZN ADGRA3 FAM131C ARMH4 DEPTOR CCDC12 IGSF11 TPMT ANKRD37 PGM2L1 MARCKSL1 FOXN3 C2orf68 ITPR2 TTC28 ACOT9 C1orf216 LRRTM3 KIAA0930 ACADM E2F6 SP100 DNAJC27 STAT3 HMGCR XPOT NLGN4X C2CD3 NINJ2 TIAM2 LDB3 MKS1 TPD52L1 NDE1 USP54 PTPRD TRAK1 HIPK3 CATSPERG PARP16 SAMD4A POFUT1 SCMH1 BAZ1A RAB28 LDLRAD4 HNRNPU NEO1 TTLL7 POM121 MMS22L HOMER1 ZNF35 CRYL1 TTC19 RGS7 KIF13B ACTR8 FNDC3A DCUN1D4 ASL CMIP ANAPC16 SCEL KCNIP3 BAALC AMER2 MYSM1 CUEDC1 BRSK2 ENPP6 DIXDC1 FRMD4B PARP12 LOXL2 S100B THSD4 TLE1 MT-ND2 NRXN1 MIB1 JMJD1C RICTOR STARD13 FARSB PKNOX1 ZNF253 PPM1L TMED3 TAB2 ERP44 PCDHB10 ZNF536 PGAP1 PHC3 INPP5F TBC1D8 TRPM1 RWDD4 LRRC8B TMF1 CARMIL1 MAP2K5 DDX6 TPST1 ATP8A1 NFIA GNG7 ACTL6A BLTP2 TAF12 GFOD2 OPCML ZNF791 NRG1 FSIP2 KLHDC1 XRCC1 HYDIN MDGA2 CRYAB RNF214 TMTC2 MAML2 MAL AVEN SUPT3H NTN4 TRPC1 CHRM3 FER UBB COG5 PLLP PIP4K2A LSM12 GALNT15 DENND6A KAT6B ABTB2 ZSCAN5A TTL SDC2 ZNF365 GTF2B SLC25A53 CLCN3 BCL2 RPL37A ACOT13 ZNF439 ELL2 ZKSCAN5 CNTN4 DNAJC2 PLEKHG1 LARGE1 ZFAND6 NFATC3 NDUFB4 PPDPF VMP1 DNAH9 PPARA HAPLN2 DAB1 ZFP36 KDM5B ITGB8 PAPSS1 STT3B MAGI1 SNX14 ITPRID2 ZNF69 MTERF1 DIAPH2 KDM1A TSEN15 DPH6 TDP1 INA CNTN3 PGBD5 DUSP15 NBPF11 TRPS1 MSRA TANC2 DYNLT3 UBE2D3 GALNT18 NXPE3 CLVS1 RNASEL RASSF4 ATL3 REEP4 AMN1 SLC25A13 SQSTM1 FZR1 ALG12 DSCAML1 GK ZNF701 KLRD1 ZFYVE28 CHKA PI16 MACROD2 GRID1 CACUL1 FHIT ELP4 ZNF76 TUBA1A GATM TMEM140 NCAM2 SEMA6D AATF ANKRD28 ARB2A ANKRD26 ANKIB1 PHACTR1 CCDC6 AK3 UGGT1 COLGALT2 PPP1R16B DGKI RNF216 ROBO1 PTPRE ZKSCAN1 SMIM12 USP15 CRPPA MGA PROCR ZNF771 DNAJC1 SLC22A15 TMPRSS5 NCKAP1 KAT8 MYO6 KCNQ5 ZNF507 SERPINB1 TMC2 TSEN54 RASGRP3 KCNK10 GTF2A2 RASA2 HOXD1 CLU ITPR1 GALNT7 ARID3A PHF8 RPL32 HDHD5 SLCO1A2 COX10 CLK1 DENND2A KCND3 BCL2L13 SSBP2 ARRB1 PLCL1 FAM120B MAP4 IDI1 DCAF11 KIAA1958 STEAP1B SLC20A2 SLC66A1 SEMA4D CDK19 MYO1E UBR4 ZC4H2 CALM1 MT-ND3 DDAH1 ZFP2 OXR1 RELN SGK1 NFE2L2 CTNND2 PUS7 MAST3 KIF1A NOL4L TMTC4 ZNF525 ZNF430 USP32 ARHGAP22 ADAM9 MYCBP2 ZNF518A JAKMIP2 CREBRF RXYLT1 SYT5 KANK1 MARK3 RNF217 EPS15L1 CENPP ABLIM3 IRF1 CPEB3 POPDC1 STOX2 ARMC8 FBH1 SP4 TF FRA10AC1 CUL1 CYB5R3 CLDND1 EIPR1 IPO5 BACH2 TENM2 RORB CHFR MBTD1 UST APOLD1 SLC7A14 TECPR2 CELF2 GLCE HMGCS1 HDAC4 ZNF18 ZNF226 VCF2 MAPK10 TBL3 SLC38A2
